Gene lists read by software from the paper's tables and supplementary files (Rummagene). Names were converted to human gene symbols, whatever the organism studied; row order is not kept.

Genes (10): PPBP RBM8A TBP STXBP2 P2RY1 P2RY12 TP53 F2RL3 F2R PF4
Column: BVTH_VTH-2026-000540-mmc1.pdf-3-Gene

Genes (14): TXNRD2 COMT SIGLEC12 TCF15 IGSF9B TCERG1L AKR1B10 CCL3 SIGLEC7 PTPRC SHOX2 TLR4 ERBB3 ZNF560
Column: BVTH_VTH-2026-000540-mmc1.pdf-5-Unnamed_0

Genes (144): TNS1 DPP8 TEX9 EXOSC9 SPTBN1 ELP1 SNAPC2 NTAN1 SPECC1 HIPK1 HEPH ELMOD3 AMN1 NSMAF SLC24A3 SLC11A1 BRD4 IDI1 NFKB2 ACAP1 IQSEC1 KMT2C VPS8 VAMP5 STXBP1 GTF3C1 KIAA0319L ZNF682 PABPN1 ANXA4 ZCWPW1 PALM2AKAP2 SHPRH PARVB USP1 TMEM163 MOSPD2 AIF1 FURIN CYP2F1 EVL ATXN7 PMP22 PRDM1 IDNK RASGRP3 IMMT C4orf33 ZFX TANK ARRDC2 OXR1 SLC38A10 FCER1A MED23 IKBKG GOLT1B SLC38A6 TBC1D23 ITSN2 ACYP1 ABLIM1 UBR4 PKIG NTPCR TUBD1 GPR146 TMEM263 LIPC MAPK9 ANO8 VMP1 RFC1 MLLT3 MOB2 VAC14 PHF6 CDK5RAP2 SDHAF2 ARL4A ANO10 TRAPPC2 PCNX4 IL18BP PAFAH1B3 ARHGEF1 CFAP45 ACOT9 NFATC2 CXorf49C PSD3 SRSF2 MDM4 ARID5B ZNF43 ARHGEF3 ARHGEF18 OAS2 WDR62 DHX38 SLC45A3 NTRK3 PRSS36 AMACR PDGFB PPP1R14B PLIN2 SPN LUC7L3 SEMA4D BCORL1 IRAG1 SLC11A2 MYADM POLR2B SPX RNF216 SYNE2 DGKZ BDNF AQP1 RASSF1 SNRNP70 SIN3B RPS27 ZC3H3 UFD1 ZMIZ2 NMNAT1 UBXN6 CCL3L3 PSMB9 NKTR EXOSC7 MDM2 NOL4L SPDL1 IGF2BP3 FGD4 SLF1 EFHC2 BBX TFAM MED12
Column: BVTH_VTH-2026-000540-mmc3.xls-splicing_events_detailed-ensembl_gene_id

Genes (144): PAFAH1B3 SYNE2 PHF6 TMEM263 HIPK1 SPDL1 ARL4A MED23 DPP8 SPX ARHGEF1 PABPN1 FGD4 HEPH OXR1 TEX9 ACAP1 WDR62 ATXN7 PDGFB SLC11A2 RPS27 TMEM163 DHX38 FCER1A GOLT1B ZFX CFAP45 PCNX4 PPP1R14B ANO10 SLF1 FURIN SRSF2 C4orf33 STXBP1 MDM2 MLLT3 NFKB2 TBC1D23 ANXA4 NTRK3 NMNAT1 AMN1 ZCWPW1 ITSN2 NFATC2 LIPC ACYP1 PRDM1 UBXN6 EFHC2 IMMT PKIG LUC7L3 VPS8 KMT2C AIF1 CAST TUBD1 BDNF ELP1 PALM2AKAP2 PARVB SNAPC2 NOL4L RFC1 SLC38A10 PSMB9 SLC45A3 ARHGEF18 ZNF43 EXOSC7 SLC24A3 IGF2BP3 OAS2 ABLIM1 DGKZ MOB2 RASGRP3 TFAM USP1 IQSEC1 SEMA4D IDI1 EXOSC9 AMACR VMP1 VAC14 BCORL1 BRD4 ZC3H3 RNF216 ARID5B ELMOD3 IL18BP MYADM NTAN1 ZMIZ2 CCL3L1 IDNK IRAG1 NTPCR TANK PMP22 MDM4 UBR4 AQP1 TNS1 SLC38A6 ARHGEF3 SPN GPR146 SIN3B EVL MOSPD2 POLR2B NKTR PRSS36 IKBKG CYP2F1 SNRNP70 UFD1 MED12 KIAA0319L MAPK9 SHPRH ZNF682 PSD3 VAMP5 SDHAF2 NSMAF TRAPPC2 SLC11A1 ACOT9 SPTBN1 ARRDC2 ANO8 PLIN2 RASSF1 BBX GTF3C1 SPECC1 CDK5RAP2
Column: BVTH_VTH-2026-000540-mmc3.xls-splicing_events_detailed-gene_symbol

Paper: PMC13717861
